Paper: PMC11078736
Gene lists read by software from the paper's tables and supplementary files (Rummagene). Names were converted to human gene symbols, whatever the organism studied; row order is not kept.

Column: 41586_2024_7352_MOESM5_ESM.xlsx-PGE2_signature_Upregulate_d-Gene
Genes (58): ABTB2 AGRN AOAH AZIN2 BCAR3 C1orf21 CABLES1 CACNA2D2 CDH1 CDH3 CREB3L3 CREM CTLA4 DDIT4 DDIT4L DOCK5 ENTPD1 EPAS1 EPB41L4B ERBB3 FLT1 FN1 GAS2L1 GNLY GPRASP1 GREM2 GZMB HBEGF HECW2 IRX3 LAYN METRNL MVB12B MYO7A NKD2 P2RY14 PDE2A PDE4B PDE7B PHEX PLXDC1 PLXND1 PRKCE PTPN3 RBM47 RRAGD SDK1 SHC4 SLC27A1 SLC47A1 SOX4 SPOCK1 SPON1 SYTL3 TENT5C TFAP2E TMCC3 VCAM1
